Source: Rummagene, which extracts columns of genes from supplementary tables. Genes are given as human symbols even where the study used another organism, and not in the table's order.

Genes (5): ARG1, CD86, GAPDH, IL10, IL6
Column: SCI2025-9912405.nxml-Table_1-Gene

Paper: PMC12373469
